Paper: PMC13524700 (part 1 of 2)
Gene lists read by software from the paper's tables and supplementary files (Rummagene). Names were converted to human gene symbols, whatever the organism studied; row order is not kept.

Column: mmc2.xlsx-Table_S1-Table_S1_Protein_abundance_of_pretreated_and_no-treated_samples_detected_by_DIA-MS
Genes (140): CDC123, TGFBI, LPP, F13B, ATRN, ADAMTS13, KNG1, PROS1, CPN1, LDHB, C1QB, KRT1, C9, ACTA1, FERMT3, F2, FN1, PLIN5, APOD, KDM3B, CD81, F13A1, MGAM, KLKB1, MMP2, TPM2, APOH, IGF2, C8B, CLEC3B, VTN, HSPA5, A2M, ITIH1, TNS4, PTPRU, EFEMP1, MASP2, ITIH3, HBB, ALDOB, AGT, VASP, PPIA, SERPINF2, AZGP1, ALB, C1QC, TF, F10, SNCA, IGF1, ICOSLG, PLG, GC, C2, CFB, FGB, IGFALS, CDH13, VCL, C7, RBP4, CFP, PZP, CLU, WDR81, TLN1, PGAM1, TUBB1, APOB, RAP1B, BTD, AMBP, CFI, CALD1, ADAMTSL2, SERPIND1, C3, PKM, CD44, FLNA, AFM, IGFBP2, BHMT, YWHAZ, GSN, HP, F5, ITIH2, F9, THBS1, ALDOA, C8A, MASP1, VNN1, ACTB, C6, AHSG, APOE, APOA4, CRP, C5, ECM1, A1BG, ITIH4, TUBB, FGA, ILK, SERPINA7, SELENBP1, PSMA7, JCHAIN, HSPA1A, TUBA4A, C4BPA, LUM, FBLN1, PON1, COMP, APOA1, APOM, ANG, TUBB4A, PSMB1, PROC, PSMA6, IGFBP4, C1S, C4A, FCGBP, FGG, MYOC, VWF, CP, CFH, HPX, SERPINC1, CAT, C1R

Column: mmc3.xlsx-Table_S2-Table_S2_Proteins_of_plasma_EVs_prepared_by_different_methods_detected_by_MS
Genes (101): YWHAG, PFN1, CORO1C, APOE, SERPINF1, APOA1, TLN1, SERPINC1, CP, F11, PTMA, MAPRE2, KRT5, VCL, FLNA, A2M, CFL1, ITIH3, CD44, TNC, PNN, TTC21B, C1QC, C9, FERMT3, KRT2, ACTN1, KCTD12, FGG, C5, TUBB1, YWHAZ, CALD1, CLEC3B, ITIH2, HSPA8, FN1, CFB, LCP2, PPIA, PZP, HSP90AB1, APOH, FBLN1, KNG1, MASP1, C7, LMNA, ALB, PIP4K2A, LRIG3, TF, BASP1, LPP, ACTR1A, SERPINF2, ALDOB, F13A1, TUBA4A, EFEMP1, FGA, CKMT1A, AFP, RAN, PLG, AMBP, LTF, SGTA, TPM3, THBS4, FGB, APOD, SH3GLB1, MXRA8, PEPD, APOA2, VWF, PARD3, GC, GSN, IGFBP5, THBS1, C1QTNF3, HBB, CFP, KRT18, COTL1, HNRNPA1, CFI, ATRN, CD5L, C8B, C3, F5, COMP, MYH9, LCAT, VASP, WIPF1, ACTB, ITIH4

Column: mmc3.xlsx-Table_S2-Unnamed_1
Genes (298): FGF12, CLEC3B, TAGLN2, CORO1C, TNIK, C1QC, GNAI3, PSMA4, LDHB, CSNK2A1, PSMB3, CALD1, SEPTIN7, BLMH, GNL3L, HSPA8, THBS3, RAB10, TPM4, ITGAV, CKMT1A, VAMP8, ATG16L1, KRT2, TLN1, F13A1, FGG, AVIL, PLK1, CAP1, ADGRG7, RHOA, DYNC1H1, ANXA5, PRKCB, PSMB7, EPM2AIP1, PPP1CA, RELN, APOA2, EEF1A1, C3, DSP, CFL1, PKM, HGS, GNAI2, FERMT3, PXDN, KTN1, CLTC, PYGL, TUBA4A, APOD, PPP3CA, RPS27A, FGA, SEMA4C, ITGA2B, TGFBI, TFG, KIF5B, PAFAH1B1, GRIPAP1, TXNRD1, C5, YWHAE, VWF, CANX, CP, TTC21B, YWHAH, HSPA5, YWHAB, ANXA11, SCAMP2, DNAJA1, PSTPIP2, BPI, PSMA1, TSN, DNM3, PGAM1, ABI1, YARS1, CDC42, PSMA3, C9, CNP, RASA3, ITGB1, TBC1D4, PPIB, PTPN11, C7, CD5L, OXCT1, F5, PABPC1, KRT3, IMPDH2, PSMD2, CAPN5, MAPRE2, AMBP, VCL, FLII, ITGA6, CAPZB, ALDOA, APOB, NOTCH3, FCGBP, EHD3, VDAC3, SF1, ARHGAP45, ANGPTL6, FH, STIM1, HP, ADAMTSL4, ACTN1, KRT5, PZP, APPL1, ATP5F1B, CAND1, PFKP, TAF15, VPS25, LAMC1, WDR1, PRPS1, RAC1, DAAM1, FGB, GPATCH1, STK24, ITIH2, TGFB1, BRK1, F13B, RSU1, CD55, PFN1, ANXA4, CCT3, PDIA4, IQGAP2, NDUFV1, KRT10, TPM3, HUWE1, ARHGEF1, GALK1, RPS19, CLINT1, COMP, CAMK2D, ASAP2, ADAMTSL2, NMNAT1, RAB1B, ARPC2, CCT5, TF, PSMA7, PRDX6, ITGB3, KCTD1, FHL1, SEPTIN2, THBS1, YWHAZ, SERPINF2, AMPD2, SCG3, EEF2, A2M, YWHAG, KRT1, PARVB, EML2, USO1, PCSK5, GSN, C4A, ALB, APOA4, CYFIP1, SLC12A7, MAP2, RAB27B, SKAP2, ACTB, PRDX1, RAP1B, ADIPOQ, SCAMP1, C1R, TNC, PDIA3, PACSIN2, PURA, HSP90AA1, VASP, FN1, BASP1, NELFA, TAOK3, VTN, LTF, HBB, CLEC1B, CAT, ATP6V1B2, TUBB1, LCP2, ARHGDIA, CCT2, PDCD6IP, CACYBP, ITIH3, ST13, MICAL2, CORO1A, EIF4G1, BECN1, MAPRE1, ITSN2, LGALSL, SERPINF1, RAC2, RASGRP2, FLNB, MYL6, MFF, UNC13D, CCT7, HABP2, TMED2, MYH9, LMNA, RPS3A, PDE5A, MSN, CALR, CCT6A, GAPDH, PLG, ATRN, FBLN1, APOE, NEDD4, SORD, HSP90B1, IDH2, CFP, ARPC3, GNB1, CFB, KPNB1, PRG4, HSPD1, STRN, EEF1G, MASP1, LIMS1, PYGB, C1QTNF3, ENO1, PPP2R1A, CHST3, TPP2, COL6A1, VCP, FLNA, YWHAQ, ERBIN, ALDOB, HGD, KRT75, DLD, COTL1, SNTB2, SEPTIN11, HSP90AB1, TCP1, DBN1, FBLN5, LRRFIP2, AHCY, RPL8, GC, APOA1, ILK, H1-3

Column: mmc3.xlsx-Table_S2-Unnamed_2
Genes (213): ALDOB, PSMD2, ITIH1, PSMA7, BPI, TATDN3, PRPS1, F11, SEPTIN2, PSMB7, LCP2, PRDX2, C1QTNF3, SLC12A7, ITGA6, NMNAT1, FBN1, YWHAZ, GRB2, WDR1, CALD1, DYNC1H1, KNG1, GAB2, RELN, STRN, ITIH4, BECN1, CD5L, CKAP4, TLN1, FHL1, ABCB9, F5, ITIH2, ALDOA, APOD, CLEC3B, UBAP2L, C5, CCT3, MYL6, BLMH, BMP1, SRSF2, MXRA8, VWF, HSPA5, KPLCE, YWHAG, NOTCH2, CAND1, PSTPIP2, VCP, PZP, KRT3, MASP1, CCT4, C8B, TUBA4A, PPM1G, IFIT2, IMPDH2, THBS1, CCDC106, PRG4, PSMA4, AHCY, GAPDH, TTC21B, ALB, GSN, CHCHD3, NOTCH3, LAMA2, HBB, RPL10A, CAT, TCP1, ARHGAP45, APOB, PPP3CA, PCMTD1, C1QC, HSPA8, RASA3, PSME3, CORO1A, TNC, APPL1, GAPDHS, RTP3, C3, ADGRG7, ASAP2, COMP, PSMB3, HSP90AB1, LASP1, PYGL, AFP, TRAPPC9, ADAMTSL4, HP, NUGGC, VIM, CLTC, DSP, MAPRE2, APOA2, EMCN, SERPINF2, PLK1, TPM3, PDE5A, EIF4G1, CHMP4B, KRT5, PYGB, MASP2, RAP1B, RPS10, ACTB, MYH9, LAMB1, USH1G, AMBP, CHD1, FN1, DCLRE1B, TUBB1, DDX39B, CCT2, KIAA0040, SORD, FLNA, YWHAH, COL6A1, APOA4, RHOA, ACTN1, RPS27A, RHOB, SCAMP1, GC, CLU, RPS25, ANXA4, ADIPOQ, FGB, A2M, ERP44, IQGAP2, MICAL2, AVIL, GNB1, TSSK6, NELFA, LIMS1, LAMC1, PRKCB, PSMB6, PURA, HSPA9, VCL, APOA1, F2, PNISR, FGA, PACSIN2, GAA, CD55, FERMT3, CAP1, GPATCH1, CYP2S1, FBLN1, CNP, C9, VASP, NUDT12, PKM, AMPD2, ANGPTL6, ITIH3, PSMA3, TPI1, HNRNPD, C4A, TTI1, PPP2R1A, ACTN4, VTN, MSN, ITGB3, CP, FGF12, FCGBP, PRDX1, RAC1, HUWE1, KRT10, F13B, FGG, TGFBI, USO1, YWHAB, KRT2, RASSF10, KIF5B, CFP, C1QB, F13A1

Column: mmc3.xlsx-Table_S2-Unnamed_3
Genes (947): GP1BB, TUBB6, ANXA7, SAA2, ITGA2B, LMAN1, RAP1B, ARRB2, FASN, ITGAM, DNASE1L1, SNTB2, MAP2K1, NPEPL1, TSPAN2, LAP3, AIFM1, ITGA6, STAMBP, UBXN7, FHOD1, PSMD4, SDCBP, VTA1, DYNLRB2, DAAM1, OLFML2B, RFFL, KCTD12, PRDX2, DENR, SYTL4, EIF2S2, PGK1, PPIB, ABCB6, GORASP2, APOE, GOT2, GMPR2, AK2, LRRFIP2, PIGR, TM9SF3, KRT8, PSMB8, HNRNPA2B1, PLXDC2, VSIR, CYB5A, FGG, PCMTD1, GNAI2, SEC22B, RAE1, TGM1, RAD23A, EEF2, EIF6, P2RY1, SH3GLB1, CXCR4, F11R, VCL, PLIN4, APOM, STK10, LANCL2, SRC, PSMA7, STRN, CPNE3, PURA, HSPA6, PRDX6, EIF4A1, LCP2, IMMT, ST13, AKAP12, MCAM, GOLM1, ZDHHC5, CNDP2, C4A, SPN, HABP2, DPM3, PSMD2, CALU, SH3BGRL3, TMED10, HYOU1, TLN1, RSU1, SKP1, ALOX12, VPS52, MAP2, SEPTIN11, GNA11, PGD, TMED2, TUBB1, GLUD1, KRT17, NME1, PTPA, NUCB1, SERPINF2, F5, CCT3, ADGRG1, CTNND1, TBC1D10B, APOD, IL22, RPN1, DAZAP1, DDX5, AMPD2, PSMB3, KNG1, TGFB1, PSMA4, FBLN1, EIF2S3, IDE, AP1M1, AP1B1, M6PR, SULT1C4, ITIH2, FLNC, TSPAN14, C1R, NAP1L1, CORO1C, PPP1R12A, GSN, CD44, PSMC3, RPL27, PTPN11, ARPC3, LCP1, GMPR, CHMP4B, CDC42, ADSL, NEDD4, LRRC59, SERBP1, H1-3, COTL1, CCT6A, HSPH1, F13A1, VARS1, CIRBP, RBX1, TBCB, YWHAH, RAN, CHST3, PRKCSH, SRGAP2, HSPB1, PCBP1, WBP2, RPL7, PTPRA, ITGB1, DNAJA2, AMBP, ENO1, GNG2, PRPS1, ACAT1, FGR, CD37, CCT5, ATP5PB, DCTN3, TXNL1, KRT7, CHMP2A, ARRDC1, PRDX1, SPDL1, CLEC3B, PRKCA, MATR3, ATP2B1, MGAM, RHOB, SEC14L2, HADHA, ORAI1, PLSCR3, PSTPIP2, CAPZB, USH1C, HMGB2, PIP4P1, SNRPG, SOD2, GRB2, PPM1G, C5, DNAJB4, PCSK5, RAC1, ALOX12B, HNRNPL, HNRNPD, CAB39, BTK, RPLP0, SRI, KIF2A, FGB, SELL, VDAC3, SSC5D, UNC13D, TRIM47, ADAMTSL2, TES, CHP1, EFR3A, RPS14, EIF3J, NOX5, HNRNPK, OLA1, STXBP2, AQP1, PRPSAP1, GPATCH1, ALDH6A1, DDAH2, FARSB, TKT, PSMD7, ATP6V1A, HDHD2, RAB4A, KRT77, KRT10, CPNE2, ANXA5, ANXA6, ATP2A2, LPP, RAP1A, MYH9, UBC, ACSS2, PLCG2, TTC21B, PSMD6, F11, MAPRE1, ITIH4, DNM2, ARG1, TNS4, APOH, CORO1A, TXN, CLEC1B, RPL18, TRIP10, HBB, DSG1, PPID, RAB2A, PFN2, LPAR1, RPS27A, FCER1G, KRT24, ACAA2, MAP4, RPS9, DPP3, KRT3, CCT8, ITGB3, YWHAG, ABCC4, FHL1, ANGPTL6, ACTR1B, ITGAV, ATP5F1C, MYO5C, ATP5F1A, PABPC1, HGD, MARCHF8, GSR, SORD, ITGA2, CD36, XPR1, MTM1, TSPAN9, GLS, MASP1, RAP1GDS1, LTBP1, TMX3, ANXA11, MYL6, AP2M1, PAICS, ERO1A, ATP2C1, OTUB1, LTF, MFGE8, VASP, RAB1B, PYGB, PSMB6, TNIK, PERP, ASL, PLEK, ABI1, KRT5, PRKCB, PRKAR1A, ATP1A4, CLASP1, ELMO2, ALDOA, TCP1, APPL1, LDHB, LGALSL, TTYH3, RTP3, PAFAH1B3, DYNLL1, FGA, RAB5C, SNAP23, GRIPAP1, GATD3, UGP2, ARHGEF1, SMG1, FCGBP, CAMSAP1, CAT, MAT2A, GNA13, ALPL, ARCN1, ETFA, STXBP1, GANAB, PTP4A2, ALDH9A1, PSME2, S100A8, STMN1, ANXA2, RHBDF2, CAPNS1, ARHGDIB, LYN, ARHGAP45, GNB1, TNK2, TSPAN7, SERPINB12, ARRB1, RDH11, ATP6V0A1, NCK2, EEF1G, CUL4A, EEF1A1, PTPRC, HARS1, THBS3, NAA50, THBS4, STX7, AKR1A1, KTN1, PSMA2, WIPF1, PTPN12, DSP, COX5A, NANOS3, ATIC, MYL9, MBP, BRK1, CLDN5, RAB6A, VCAN, CAPN2, DOCK5, CPNE1, KRT80, KPNB1, LAMP2, PDIA6, DIP2B, NPTX1, SEPTIN7, SLC40A1, TPD52L2, C3, MANF, PSME1, SELENBP1, FIS1, THBS1, STIP1, PLG, ITIH3, KIDINS220, SERINC5, CDH1, PKHD1L1, AARS1, ABCC1, PLK1, EIF2S1, ARF6, VPS37B, RTN4, GFRA2, PSMD1, FLOT1, PRPSAP2, HIBADH, ENO2, FLNA, ITGB2, VPS26B, USO1, ALDH7A1, CAPN5, ALDH2, ARHGDIA, CHCHD3, HTRA1, RAB38, EML2, GNB4, RPL15, RPS12, NCAM1, PDCD5, PPP1CA, SLC9A1, COL3A1, GALK1, BROX, LDHA, PSMC2, KRT2, KRAS, SLC2A3, TTI1, ANK1, EMCN, NDUFA5, VTN, HSPA4, ABRAXAS2, SARS1, LRPPRC, PSPH, NCCRP1, KCTD10, RER1, GAPDH, DNAJB2, IGFBP2, ACTR2, MTHFD1, ACLY, ECE1, ALDH1A1, GNA15, MYCT1, ABCE1, CD84, UBA1, MDH1, VBP1, RPS26, DLST, F2RL3, LMAN2, EPB41, DDB1, SLC44A1, DNAJC13, MDH2, MICAL1, FLII, COL6A1, NSF, APOA1, SRGAP1, TNN, STK24, CASP3, GNG7, MICAL2, RPL7A, PDIA3, IDH1, H1-2, ESD, ERBIN, IQGAP2, RASA3, COPB2, INF2, STIM1, RAB1A, LTA4H, MSN, CTRL, CLIC1, RASSF10, NUDC, TBC1D4, CKAP4, CFI, APOA2, DNAJA4, ASAP2, DYNC1H1, RAB27A, NOTCH1, COX6B1, BRCC3, STT3A, RAB7A, HUWE1, ARPC1B, PDCD6IP, TPM3, ZYX, IMPDH2, MAPT, TMSB4X, SPARCL1, YWHAB, SLC12A2, SOD1, ITSN2, ACO2, PDCD10, FH, PDIA4, RPL23A, CDK1, TUFM, TGFB1I1, ZDHHC2, DCTN2, WDFY1, PA2G4, TMED9, SLC12A7, KIF5B, EIF5A, ADAM9, HSPA9, CFP, PSMD9, PRKAR2B, PEBP1, PLTP, ADAM10, PDCD6, HMGCS1, CAPZA1, KPLCE, TUBA4A, MSTN, PZP, COMP, TPP2, CYP2S1, RTCB, SCAMP3, PRG4, HSPE1, GNAS, CORO1B, TMEM106B, MAPRE2, PSMD11, CKB, TM4SF5, SLC44A2, PKM, GDI1, GRAP2, RAC2, NPEPPS, ABCF1, PTBP1, IFIT2, IQGAP1, PTK2B, HNRNPA1, STX12, ATP2B3, TSN, C1QC, MARCKS, VPS4B, PCBP2, TST, RPS7, ACP1, CS, TXNRD1, RHOA, CD151, CHMP1A, G6PD, KHSRP, ENAH, PAFAH1B1, COPS6, FTH1, PI4KA, LASP1, TALDO1, AHSA1, SCAMP1, NARS1, ALDOB, STXBP5, CLTC, ADAM17, VCP, TNC, CCT4, GNG11, CCT7, PLEKHB2, UBE2L3, GDI2, CD109, DNM3, PARD3, LMNA, NME2, GLIPR2, LAMA2, VDAC1, PCMT1, TGFBI, MASP2, CSNK2A1, ITIH1, EIF3I, EZR, A2M, ALDOC, FN1, PPP2R1A, ACTR1A, GPI, APEH, PTPRJ, VWF, PTAFR, DYNC1LI1, CNN2, EIPR1, YARS1, CP, HSP90AA1, LIMS1, SLC16A1, ARPC2, STAT1, SGTA, ESYT1, ADCY6, IDH2, PHB1, DDOST, PPIA, HSD17B10, COLEC10, GC, EHD1, TPI1, VIM, OCIAD2, PSMA1, LEPROT, ACTR3, RDX, GARS1, LRRC8D, HSPA5, KRT1, HNRNPM, NID1, PLP2, GNAI3, TM9SF2, ITM2B, NHERF1, GP2, RPLP2, GATM, NAPA, SLC25A3, RPS15A, FDPS, LAPTM5, SFN, HSPA8, PPIF, TPT1, HGS, MYO5A, LGALS8, SEMA4C, VPS29, OXCT1, ERP44, TAGLN2, HSPD1, RAB6B, ATP6V1B2, F13B, HPRT1, RUVBL1, COPS3, C7, GLG1, COLEC11, GMPPA, DNAJA1, SND1, AFP, RAP1GAP2, CLU, RPL8, TATDN3, ANXA4, SCAMP2, ATP2A3, HEG1, ATP1A1, RPS10, KIAA0319L, LAMC1, ATRN, STXBP3, C8B, NUCLEOLIN, STX4, VAMP8, CA2, CPN2, PTMA, CALR, ATP1A3, DSC1, WDR1, CFB, CFL1, SLC6A4, BASP1, PPP3CA, VPS28, PEF1, RAB8A, CYC1, TMED7, RALA, RPL34, SEPTIN2, ALB, GNAQ, GSPT1, AAK1, BLMH, PFKP, SERPINC1, PHB2, KRT18, GAA, DDI2, VPS25, NPTN, IPO5, GPS1, LCAT, CCT2, DNAJC5, TUBB4A, RPS28, YWHAZ, EIF4B, ATP5F1B, RPS5, HSP90B1, KRT15, CNP, TUBB3, ATP6V1E1, CANX, GNG5, S100A9, RASGRP2, SLC12A6, HSPA1L, PTPN6, FERMT3, PDE5A, EXOC3L2, RPS25, C8A, ILK, TF, SPTBN1, AHCY, SYTL3, STOM, NDUFV1, NUDT12, CAP1, SRP9, LRIG3, PIP4K2A, PCYOX1, YBX1, BAG6, ANTXR2, RHOG, P4HB, PSMB7, PKP1, SPTAN1, TPM4, AP2B1, CD5L, RAB35, CIB1, RELN, VPS4A, RPL28, PFN1, GLUL, SUCLG1, PARK7, MYO1C, YWHAQ, DLD, RPS18, IKBIP, IST1, APEX1, VDAC2, PTGS1, YWHAE, SERINC1, APOA4, PYGL, ACTB, EIF3G, C1QTNF3, FKBP4, PARVB, TMOD3, PDLIM1, NCKAP1, NIBAN1, FABP5, RALB, CDC42SE1, ACTN4, PNISR, NNT, GAPVD1, PRKG1, RPS4X, PSMB1, TAOK3, FKBP1A, AVIL, RAB21, TARS1, BAG3, DTD1, ENO3, ACTN1, C9, PACSIN2, CLINT1, SNAP25, RPL32, PEPD, RAB27B, IDH3B, ATP12A, DLG3, XPO7, RAB14, CD55, RUVBL2, DARS1, ATP5IF1, DNM1L, CLIC4, AKR1B1, CYFIP1, RAB10, KRT75, HSP90AB1, RGS10, ARHGAP18, PGAM1, CPLX2, TIPRL, APOB, PSMA3, CALD1, EHD3, UBAP2L, HP, CSTF2

Column: mmc3.xlsx-Table_S2-Unnamed_4
Genes (86): PPIB, TNC, PSMB7, ALB, TLN1, PDIA3, A2M, ITIH3, ITIH2, TCP1, MYH9, C1QTNF3, GSN, USH1G, CAT, CCT7, CFL1, GC, PSMB3, AVIL, CP, C1QC, CLDN5, NEDD4, YWHAZ, NELFA, SERPINF2, ITGAV, F13A1, APOA1, MSN, SERPINC1, C8B, HABP2, LIMS1, CALD1, KRT5, FN1, PKM, PYGL, PSMB6, PSMA4, GP2, TPM3, APPL1, ANXA4, PRPS1, APOB, COL6A1, YWHAG, PARD3, ADAMTSL4, LCP2, ITGB3, APOA4, CCT3, TTI1, CCT4, ARHGDIA, ACTB, VCP, TF, TUBA4A, TGFBI, ITIH4, PYGB, PPP3CA, PSMA1, F2, YWHAB, AMBP, THBS1, IKBIP, PZP, CD5L, RTP3, PCMTD1, ILK, MASP1, FLNA, KRT10, FBLN1, LTF, C3, COMP, MAPRE2

Column: mmc3.xlsx-Table_S2-Unnamed_5
Genes (428): GLUL, RPL38, EEF1A1, COMP, ANXA11, RAB6A, GP2, PSMB8, CORO1C, PSMC5, ALDH7A1, TATDN3, DNM2, SRGAP2, ALDOA, COL3A1, FGB, PSMB7, CAPN2, TCP1, GNB1, FABP5, LAMC1, MAP2K1, DYNLL1, SRSF2, C1R, ASAP2, RAC1, DAAM1, ADAMTSL2, HNRNPU, LAMA2, FHOD1, APOE, RPL4, CAND1, TPI1, ACTN4, CCT7, C3, ARHGDIA, LRRFIP2, APOD, ANXA6, FKBP4, ADAM10, MASP1, SERPINF2, ATP1A1, KRT1, MYO1C, RASA3, SSC5D, PDIA3, GPATCH1, MAT2A, FN1, IDH1, HSPA5, TBC1D4, NID1, VCP, APOB, RPS17, KNG1, IQGAP2, PDE5A, PDCD6IP, LAP3, FH, GC, ACTB, TXNRD1, AFP, TPM4, GMPR2, DNAJC5, RPS18, EHD3, FBN1, SLC6A4, DNM3, KIF5B, GNAQ, USO1, NPTX1, PZP, UBAP2L, TSPAN2, GP1BB, TUBA4A, THBS1, HGS, PKM, MAP4, C9, PSMA4, STXBP2, ANXA4, CORO1B, MAP2, COL6A2, ILK, CHST3, SKAP2, PYGL, SERPINH1, CLIC4, SF1, PSMD2, ATRN, RAB8A, ABCB6, SERPINC1, SPARCL1, LDHB, CLEC1B, TSPAN7, FERMT3, SEPTIN2, ATP5F1B, TFG, CHD1, ITM2B, HNRNPM, NUCB1, CLU, PDCD6, PRDX2, HSPA1L, LTF, STK24, NAP1L1, BAG6, ITGB1, CAT, HSPA8, EEF2, PDCD10, ITIH3, HNRNPA2B1, PARVB, YWHAE, COLEC10, CAPN5, GNAI3, COL6A1, FBLN1, CNN2, PLCG2, PSMA3, RAC2, GOT2, VCL, RHOA, PIP4K2A, ANXA7, DSP, STRN, PSMA7, CLASP1, ANP32B, ANXA5, CYFIP1, ANGPTL6, HSPA6, ETF1, RAB10, PSMA1, TF, KRT77, EMCN, CD44, RASGRP2, ZNF207, ITGB3, RELN, ALDOB, PLK1, LCAT, DYNC1H1, TNS4, VASP, RPS15A, QARS1, KRT15, H1-3, IKBIP, RSU1, SERPINF1, THBS4, YWHAZ, EIF4A1, CLTA, SERPIND1, PARD3, ACLY, PSMB6, DNM1L, MBP, PSMB3, CAP1, RAP1B, LASP1, SEPTIN7, CKMT1A, PRDX1, LAMB1, RPLP0, CKB, RPL6, F2, APOA1, AMPD2, RPL8, TUBB3, YBX1, PGD, RPL26, TPM3, NUDT12, ANTXR2, AVIL, GMPR, HNRNPK, NONO, ITGA6, RTN4, RPS26, ACTR1A, GRIPAP1, YWHAG, EEF1G, AHCY, RAB1B, YARS1, KRT3, MYH9, PSMC3, ACTN1, CLDN5, FCGBP, TXN, BLMH, MAPRE1, TMSB4X, IMPDH2, PACSIN2, KRT10, TSPAN14, CCT5, CCT3, CALD1, LRRC59, GSR, NOTCH3, CACYBP, TLN1, GAPDH, PGAM1, EIF2S3, CCT6A, STOM, APPL1, RPL21, CCDC106, CLEC3B, KCTD10, IFIT2, RPS15, PPM1G, SYTL3, PRKCB, PYGB, MSN, DNASE1L1, HNRNPA3, GNA13, HGD, SLC44A2, ITGAV, PPIA, RPL7, NELFA, HTRA1, AP2M1, GSN, ERP44, OLFML3, RTCB, KRT5, TGFBI, USH1G, PPP3CA, KRT80, PRPS1, PTMA, CFB, RPS2, SCAMP1, FGA, NEDD4, VIM, RPS10, TGFB1, CFP, PSMD6, CLTC, FGG, CHCHD3, PPP1R12A, HNRNPA1, YWHAB, MYL6, HP, NOTCH2, EIF4G1, CNDP2, HBB, GNAI2, PTPN11, LIMS1, YTHDF3, HSP90AB1, ENO1, ITIH1, PFN1, MASP2, CCT8, A2M, PSTPIP2, CORO1A, ARHGAP45, APOA2, RPL18, F11, C1QTNF3, PSMA2, PAICS, HABP2, LMAN1, PPP2R1A, RPL30, TNC, KCTD1, PCSK5, TUBB1, MICAL2, RPL32, EIF4B, SORD, FLNA, F13A1, GPS1, TSN, KHSRP, THOC2, TAF15, ARG1, TM4SF5, CFL1, PIGR, NPEPL1, C7, F5, C5, PRG4, CCT2, NIBAN1, RPS9, PSME1, APOA4, SERBP1, RPS25, ITGA2B, RPS3A, RPS27A, BUB3, ZDHHC2, RHBDF2, TAOK3, ALB, TTI1, PSMC1, RTP3, RPL19, VTN, DDX1, AMBP, FKBP1A, HSP90AA1, CPN2, PCMTD1, PLEK, TPP2, VMA22, GAB2, GOLM1, CP, PCMT1, ITIH4, C1QC, VWF, CNP, RALA, TTC21B, C8B, ADIPOQ, DLD, CD5L, HMGB1, FTH1, C4A, PLSCR3, GORASP2, PNISR, MAPRE2, RAB35, LAMB2, ITIH2, RALB, PURA, CYP2S1, SPTAN1, GMPPA, GAA, LGALSL
